Paper: PMC12748734
Source: Rummagene, which extracts columns of genes from supplementary tables. Genes are given as human symbols even where the study used another organism, and not in the table's order.

Column: 41598_2025_Article_28228.nxml-Table_3-Unnamed_0; 41598_2025_Article_28228.nxml-Table_5-Unnamed_0
Genes (5): C2 C3 C4A C5 C6
